Paper: PMC11103240
Source: Rummagene, which extracts columns of genes from supplementary tables. Genes are given as human symbols even where the study used another organism, and not in the table's order.

Column: v319.xml-Table_1-Antibody_name
Genes (7): PRDX4 PRDX1 PRDX3 PRDX5 PRDX6 PRDX2 GAPDH

Column: v319.xml-Table_2-Gene_name
Genes (6): PRDX5 PRDX4 PRDX3 PRDX6 PRDX1 PRDX2
